Gene lists read by software from the paper's tables and supplementary files (Rummagene). Names were converted to human gene symbols, whatever the organism studied; row order is not kept.

Genes (7): FABP5, GPX1, IGFBP7, MAL, PRDX2, PRDX6, RACK1
Column: Table_1.xlsx-Table_S1-Table_S1_Primer_information

Genes (73): ACOT6, AKR1D1, ALKBH1, ATP11A, BANP, BLOC1S4, BNIP3L, CACNB2, CD40LG, CDNF, CHPT1, CPED1, CPXM2, CR2, CRISPLD1, CTDSP2, CXCL10, DEPDC5, DIP2C, DOCK2, DPYSL2, DVL1, EGLN1, EIF1AD, FNBP1, FOXF1, FYB1, GDF10, GFPT2, GLS, GRK3, GULP1, HERC6, IL17REL, IL18, IL2RB, KBTBD8, KLF9, KLHL41, LATS2, LYVE1, LYZ, MRPL50, MSH4, NARF, NDFIP2, NEDD4L, NEK9, NPR3, NTN1, PER1, PIP4K2A, POMT2, PSTPIP1, RABGAP1L, RABGGTB, RSRP1, SEC23B, SIRT6, SKAP1, SLC16A6, SLC25A44, SLC30A7, SNCA, SREK1IP1, STX11, TATDN2, TMTC1, UBASH3A, UGT8, USB1, XAF1, ZNHIT6
Column: Table_8.xlsx-patterns_1-Unnamed_1

Genes (138): ADH1C, ADK, AGPAT5, AGPS, ALG14, AMOT, ANKRD13B, ANKRD29, ANP32A, ASNS, ATP1A1, ATP1B3, ATP6V0E1, BCL11A, BCORL1, BIN3, BUD31, CACNA1D, CADM1, CADM3, CASTOR1, CCN2, CCNYL1, CDH3, CFAP36, CLIP4, COL4A6, COPS4, CTPS2, CWH43, DBN1, DEAF1, DSG1, E2F3, EMCN, EML5, ENG, ESD, ETV4, EZR, FABP5, FAM149B1, FAS, FBP1, FBXO5, FERMT1, FUT8, FXN, GASK1B, GFRA2, GPS2, GRHL2, GSS, GTF2F2, GYG2, HES2, HIGD2A, HOMER1, HOXC5, HOXD8, IER3, IL12RB2, IL20RB, INO80E, INTS9, IRF6, JUNB, KCNN3, KCTD1, LARGE2, LMO4, LYPD6B, MALL, MANF, MAP3K13, MAP3K8, MOXD1, MRPL4, MUC1, MYB, NEIL3, NR2F2, NSDHL, NUAK2, NUCB2, ORC6, OSR2, OVOL2, P2RX4, PAFAH1B3, PANX2, PCDH7, PCNT, PDE4DIP, PDSS1, PIGU, PLP2, PMM2, PON2, POU2F1, PPP2R2C, PRDX6, PRELID1, PSAT1, PSMD5, PTGES2, PTX3, RBBP8, RBIS, RMI1, RPGR, S100A16, SCNN1A, SEL1L3, SELP, SERPINI1, SERTM1, SESN3, SH3RF2, SKA1, SLC50A1, SOX2, ST6GALNAC2, STIM2, SUDS3, TAGLN2, TECR, TGIF1, THEM4, TMEM97, TNK1, TRABD2B, TRAPPC1, TRIB1, YJU2B, ZDHHC1, ZFAND2B, ZNF414
Column: Table_8.xlsx-patterns_2-Unnamed_1

Genes (145): ABCA13, ACAA1, ACAD8, ACAP3, ADCK5, ALDH2, APBB1, APOE, ARG1, ARHGAP45, ARHGEF2, ASS1, ATOX1, ATP13A2, ATP2A3, BAD, C1S, CALHM2, CAPN10, CARD14, CCDC71L, CD14, CD5, CDKN1C, CDYL, CEP72, CHPF, CLEC4F, COL18A1, COL3A1, COL6A2, CORO1A, CRYBB1, CRYL1, CTSF, CTSH, DACT3, DBP, DEDD2, DENND3, DHDH, DTX3, EFEMP2, ELF5, EMC10, EMILIN1, EPS8L2, FAM43A, FAM89A, FCGRT, FKBP8, FKBPL, FUOM, FUT4, FUZ, GATD1, GGT5, GGT6, GPC3, GSTP1, HEXA, HIP1R, ID4, IGHMBP2, IGSF8, IL11RA, IL21R, IL2RG, ITGB2, KCNH2, KDM6B, LTB4R, LTB4R2, MEIS3, MFAP2, MFAP4, MMP2, MTHFSD, MXRA8, MYO1F, NFKBIL1, NOS2, NRROS, NSUN5, NT5M, NUP210, PAXX, PHLDB1, PIK3CG, PIK3R5, PLBD2, PLEKHF1, PLEKHO2, PLSCR3, PRXL2B, PTGS1, PTPN18, RAC2, RGS14, RHBDL2, RNF152, RNH1, SASH3, SCRIB, SDR16C5, SEMA3G, SGSH, SHROOM3, SLC15A3, SLC27A4, SLC37A1, SLC39A1, SLC52A2, SLC67A1, SMG1, SMPD1, SMUG1, SOX12, STAB1, TBC1D30, TEDC1, THEMIS2, THRA, TKFC, TM2D3, TMC4, TMC6, TMCC1, TMEM101, TMEM132A, TMEM223, TMEM45B, TP53I13, TPRG1, TRAFD1, TRAPPC6A, TRIM11, TRIM62, TRPV2, UNC79, VAT1, VWA1, WDR6, ZBTB46, ZNF316
Column: Table_8.xlsx-patterns_3-Unnamed_1

Genes (44): ABO, AOC1, C1QA, CD3D, CD52, CD53, CD8B, CFD, COTL1, CXCL14, CYCS, FCGR2B, FERMT3, FGD3, GIMAP6, HCK, HCLS1, HSPA6, ICAM3, IL17F, INSIG1, IRF8, LCP1, MCCD1, PLK5, RAPGEFL1, RELL2, RGS10, RTL8C, SDS, SFTPC, SH2D4A, SLC34A3, SMIM3, SPI1, SPR, TIPE2, TMEM176A, TNFRSF18, TNFRSF4, TNIP2, TNNI3, UBE2L6, ZFP42
Column: Table_8.xlsx-patterns_4-Unnamed_1

Paper: PMC12361173
